Paper: PMC8080978
Source: Rummagene, which extracts columns of genes from supplementary tables. Genes are given as human symbols even where the study used another organism, and not in the table's order.

Column: f1000research-10-56619.nxml--Gene
Caption: endothelial growth factor A (VEGFA) were obtained from Uniprot for protein-protein docking studies ( **Table 3**)  List of drug targets and PPD interaction with SARS-CoV-2 proteinsSRBD Uniprot ID: P0DTC2Bcl3CBLCEBPBCRKLERBB4 *HDAC9KLHL12MYCNCOA3SMAD3SMURF1VEGFAUBCACE
Genes (20): ARL4A, BNC2, CALCA, CCL14, CELF4, CLU, FBXL8, FXYD3, GALNT15, GIMAP7, KLF10, NEURL3, OTUD3, PGM5, SLC12A1, SPIN4, SSX2, TNFAIP3, TSPAN18, YAP1

Column: f1000research-10-56619.nxml--Potential
Genes (12): ACE, CBL, CEBPB, CRKL, HDAC9, KLHL12, MYC, NCOA3, SMAD3, SMURF1, UBC, VEGFA
